Paper: PMC7788457
Gene lists read by software from the paper's tables and supplementary files (Rummagene). Names were converted to human gene symbols, whatever the organism studied; row order is not kept.

Column: EMBR-22-e49328-s006.xlsx-cl1-Unnamed_9
Caption: Dataset EV4  Click here for additional data file
Genes (22): ACSBG2, ACY1, ADAD1, CAD, CFAP45, CLP1, DDX3X, DDX4, H2AJ, H2AZ1, IDH2, MAT2A, MSH6, MSN, PARP1, PCDH1, PES1, PGD, RANBP2, SLC4A10, UNG, XIAP

Column: EMBR-22-e49328-s006.xlsx-cl3-Unnamed_9
Caption: Dataset EV4  Click here for additional data file
Genes (20): CDT1, CKAP5, DDX4, H2AJ, H2AZ1, KDM6A, KIF15, MAT2A, MOV10L1, NCAPH, PCDH9, PLK1, PRKDC, RRM2B, SKI, SMC4, SUPT16H, SUZ12, TDRD12, TDRD9

Column: EMBR-22-e49328-s006.xlsx-cl6-Unnamed_9
Caption: Dataset EV4  Click here for additional data file
Genes (44): AMMECR1, APBA2, CASK, CDC42, CHD5, CHD9, COX6B1, CSK, DCTN1, DOP1A, DPYSL3, DSCAM, DVL2, GCC1, HIP1, HSP90B1, KEAP1, MACO1, MARK3, MED1, MIB1, MPDZ, MTSS2, N4BP1, NIPBL, ODF2, PIM3, PLCB4, PPFIA2, RALGAPA2, RASSF8, RBFOX1, RHOA, SCAPER, SEPTIN7, SKI, SMARCA4, SYT1, TARS1, TMBIM6, TMEM128, TMEM222, TRAPPC11, ZC3H14

Column: EMBR-22-e49328-s006.xlsx-cl7-Unnamed_9
Caption: Dataset EV4  Click here for additional data file
Genes (72): APAF1, ARCN1, CALU, CASK, CHD9, COL24A1, COLGALT1, COPA, COPB1, COPB2, COPZ1, CREB3L1, CRELD2, CSK, DAD1, DCTN1, DDOST, DNAJC1, DPYSL3, DSCAM, FGFR4, FHIP1A, FKBP2, FLNA, GALNT1, GAPDH, HDLBP, HM13, HSP90B1, HYOU1, INPP5F, LRP5, LRRC59, MARK3, MEIS2, MMUT, MTSS2, MYH15, NAV2, PARD3, PCCA, PCDH1, PFAS, PIM3, PLCB4, PLOD1, PPFIA2, PPFIBP1, PPP1R12A, RAB1B, RABGAP1L, RASSF8, RPN1, SCAPER, SEC11C, SEC24C, SEC31A, SEPTIN7, SND1, TENM3, TMBIM6, TNIK, TPI1, TSPAN4, TUSC3, UBB, UNC45A, UNC5B, VANGL1, WDR83OS, WLS, YIPF3

Column: EMBR-22-e49328-s006.xlsx-cl8-Unnamed_9
Caption: Dataset EV4  Click here for additional data file
Genes (26): ACY1, ALDH2, ATIC, ATP5F1A, ATP5F1B, CFAP53, CNP, COX5A, DBI, DDX3X, ELOVL4, GATA4, HSD17B10, HSDL2, HSPA9, HSPD1, HSPE1, IDH2, NDUFV1, NIPSNAP1, NKX2-2, PCDH11X, POLG, SLC4A10, TRAP1, TYMP

Column: EMBR-22-e49328-s006.xlsx-cl9-Unnamed_9
Caption: Dataset EV4  Click here for additional data file
Genes (12): ADAD1, CAD, DDX3X, DDX4, HSPA4L, HSPA9, KIF15, MOV10L1, PES1, RANBP2, TDRD12, UNG

Column: EMBR-22-e49328-s006.xlsx-cl10-Unnamed_9
Caption: Dataset EV4  Click here for additional data file
Genes (53): ACE, ACSBG2, ACTG1, ARCN1, ARF1, ARFGAP2, ASL, CLP1, COPA, COPB1, COPB2, COPZ1, CREB3L1, CROCC, DAD1, DCUN1D1, DDOST, DNAJC1, EGFR, EIF4B, EIF4E, ENAH, FKBP2, GATM, HDLBP, HM13, HSP90B1, HSPE1, KIAA0319, LARP1B, MAT2A, METTL25, MSN, NUCB1, PAX5, PCDH1, PLAC8, PTCH1, RAB1B, RPN1, SEC11C, SEC13, SEC31A, SELENOF, SND1, SPCS2, SRPRA, SSR4, SUGT1, TMED4, TMEM214, VWA3B, ZDHHC6

Column: EMBR-22-e49328-s006.xlsx-cl11-Unnamed_9
Caption: Dataset EV4  Click here for additional data file
Genes (87): ACSL3, ACTN4, AGPS, ALDH2, ALPG, AP3B2, ARCN1, ATP6V0C, ATP8A2, BAK1, CALU, CAPZA2, CCT5, CDA, CLCA1, CLTC, COPA, CRELD2, CTSA, CTSC, DAD1, DBI, DBNL, DCTN1, DDOST, DNAJC3, DOCK5, DPYSL3, DSTYK, EGR4, EIF4G3, ENTPD1, ERP29, ESYT2, ETS1, FAH, FKBP2, FLNC, FSCN1, GANAB, GBE1, GSTM4, HDLBP, HGD, HM13, HSP90B1, HYOU1, IGFALS, KIF19, LNX2, LRRC59, MAP3K4, MAPK3, MPDZ, MRC1, MTAP, MYO1D, NOTCH3, PCBD2, PCCA, PGAP3, PIM3, PLXNB2, PLXND1, POLG, PTPRH, PTPRJ, QDPR, RGS3, RPN1, SEC11C, SELENOF, SND1, SNX25, SORT1, SRGAP3, SRPRA, STIP1, TENM3, TLX2, TMBIM6, TMEM214, TRIO, TRPM6, TSPAN4, TYMP, UGGT2

Column: EMBR-22-e49328-s006.xlsx-cl12-Unnamed_9
Caption: Dataset EV4  Click here for additional data file
Genes (40): ALDH18A1, ARF1, CHD9, DAD1, DCUN1D1, DDOST, DNAJC25, DOP1A, DSCAM, DYSF, ELAPOR2, EML1, ESRP1, GFPT2, HDLBP, HSP90B1, KDM6A, KDM8, MACO1, MED1, MPDZ, MPHOSPH9, MRC1, NAV2, NIPBL, NRBP2, PIM3, PLCB4, RECQL, RIC1, SCAPER, SELENOS, SLC18B1, SLC39A7, SND1, SUMF2, TENM3, TOB2, TRMT1L, TSPAN4

Column: EMBR-22-e49328-s006.xlsx-cl14-Unnamed_9
Caption: Dataset EV4  Click here for additional data file
Genes (62): ALDH2, ANK3, CALU, CLTC, COPA, COPB1, CTSC, CYLD, DAD1, DBNL, DENND5A, DIP2B, DNAJC3, DOCK5, ERP29, ETS1, FAH, FKBP2, FSCN1, HACD2, HDLBP, HEATR5B, HGD, HM13, HSP90B1, KDM5B, KDM8, KIF19, LARP1B, MAN2C1, MRC1, MRPL48, MSN, MYOF, NOTCH3, OXNAD1, PIGT, PLOD1, PPFIBP1, PTBP1, PTRH2, QDPR, RAB1B, RECQL5, RHOA, SCAPER, SEC11C, SEC24C, SELENOF, SND1, SORT1, SPCS2, SRGAP3, SYNPR, TENM3, TLX2, TMEM222, TRAPPC11, TRIO, TYMP, UBB, UBTD2

Column: EMBR-22-e49328-s006.xlsx-cl15-Unnamed_9
Caption: Dataset EV4  Click here for additional data file
Genes (104): ABCC1, ACTG1, ALAD, AMDHD1, ANKFY1, AQP4, ARFGAP2, ARFGEF2, ASL, BHMT, BRIP1, CACNA2D3, CASP7, CCDC191, CCDC39, CEP290, CFAP100, CFAP54, CLCA1, CNKSR3, COA6, COG1, CROCC, CUBN, CYFIP2, CYLD, DCUN1D1, DNAH14, DNAH3, DNAH5, DNPEP, DRC4, DYNLL2, DYSF, EFR3B, EGR4, ELMO2, EML6, FAM227B, FLNC, GABARAP, GOT2, GRID2, GSTZ1, HDLBP, HTT, LAMTOR2, LRRK2, LTN1, MADD, MAP2K7, MAP3K4, MAPKBP1, MRC1, MSH6, MSN, MYO7A, MYOF, NAV2, NF1, NPHP1, NPR1, ODC1, OMA1, OTOF, OXCT1, PA2G4, PLAC8, PRCC, PSMB2, PTPRD, PTPRH, RALGAPA2, RALGAPB, REEP2, REEP5, RHBDF1, RPS6KB1, RSPH9, RTEL1, SDF2, SH3BGRL3, SHMT2, SIX6, SLC15A4, SLC25A11, SLC5A3, SLC60A1, SND1, SRPRA, TBCD, TBL2, TCAF1, TM2D2, TRIO, UBA1, UBR4, UNC79, UNC80, VDAC3, VPS13B, VPS35, WDFY3, ZNF181

Column: EMBR-22-e49328-s006.xlsx-cl18-Unnamed_9
Caption: Dataset EV4  Click here for additional data file
Genes (15): ARPP19, BANF1, EIF3M, FEN1, FTH1, FTSJ3, HYPK, LETM1, MST1R, PARP1, PRDM5, PRMT6, TIA1, UBE4A, WDHD1

Column: EMBR-22-e49328-s006.xlsx-cl19-Unnamed_9
Caption: Dataset EV4  Click here for additional data file
Genes (32): ADCK5, AP3B2, ARPP19, BANF1, CCT4, CDT1, CHEK2, CKAP5, ELMO2, FTSJ3, GART, H2AZ1, IMPDH2, KDM5A, KIF15, MRPL50, NCAPD2, NIT2, NUDCD1, PNKP, POLR2L, PPP2R1A, PPP6C, PRPF19, PSMA6, RBBP5, RPL36A, SNRPA1, SNRPB, TDRD9, TIA1, TRA2A

Column: EMBR-22-e49328-s006.xlsx-cl20-Unnamed_9
Caption: Dataset EV4  Click here for additional data file
Genes (8): ATIC, BANF1, CHTF18, FEN1, IPO5, NUP160, PGD, UBE2L3

Column: EMBR-22-e49328-s006.xlsx-cl21-Unnamed_9
Caption: Dataset EV4  Click here for additional data file
Genes (21): ACE, ACTN2, ALDH2, CALU, CCDC39, CEP135, CLTC, CROCC, DAD1, DYNLL2, FDXR, KATNB1, KDM5B, KIF9, MSN, MYOF, PNKP, PPFIBP1, SLC7A11, TCHP, TRA2A

Column: EMBR-22-e49328-s005.xlsx-Solana-Unnamed_9
Caption: Dataset EV3  Click here for additional data file
Genes (122): ADAT2, AFG2A, AGO3, ANAPC2, API5, ASCC2, ATIC, BAZ1B, BIRC5, CCT3, CEBPZ, CFAP57, CHAF1B, CHERP, CLNS1A, COPS2, CRIPT, CRNKL1, CTNNBL1, CTPS1, CTR9, DCUN1D1, DDX4, DDX52, DENR, DHX38, DHX8, DIS3L, DNA2, DNAJC9, DUT, EEFSEC, EFTUD2, ERCC3, ERCC6L, EXOSC3, EXOSC8, FABP3, FAN1, FEN1, GINS3, GTF2E2, H2AZ1, HDAC2, HSPA8, HSPA9, HSPD1, HSPE1, IWS1, KAT5, KDM1A, KRR1, LBR, LONP1, LSG1, LSM14A, LYAR, MRPL14, MRPL40, MRPL47, MYEF2, NCAPD2, NCBP1, NCBP2, NOP56, NSA2, NUP35, NUP62, ORC3, PABPC1, PARP2, PITRM1, PLK1, PMS1, POLR2G, POP1, PPP4R3A, PPP5C, PRC1, PSMD12, RACK1, RANBP2, RBBP5, RCC1, RFC1, RPE, RPL13A, RPL3, RPS18, RPUSD4, RRM2B, RRP12, RRP15, RUVBL1, RUVBL2, SET, SF1, SMC1A, SMC2, SNRNP200, SRRM1, SRSF5, SUPT16H, TAF10, TARBP1, TDRD5, TDRD9, TRAP1, TYW1, U2SURP, UBA2, UNG, URM1, VIRMA, WDHD1, WDR53, WDR82, XPO1, YLPM1, ZC3H14, ZMAT1, ZRANB2

Column: EMBR-22-e49328-s005.xlsx-Plass-Unnamed_9
Caption: Dataset EV3  Click here for additional data file
Genes (54): AGO3, CCAR1, CTR9, DDX4, FABP3, FTH1, H3-3A, HDAC2, HSP90AA1, HSPA9, HSPD1, HSPE1, IDH2, KHSRP, LSM14A, LYAR, MAT2A, NACA, NCSTN, PA2G4, PES1, PNKP, PSMD1, RACK1, RANBP2, RPL10A, RPL13A, RPL14, RPL18, RPL3, RPL5, RPL7A, RPL9, RPLP2, RPS12, RPS13, RPS17, RPS18, RPS20, RPS21, RPS23, RPS25, RPS28, RPS3, RPS5, RPS6, RRS1, SET, SMC3, SRRM1, STIP1, SUPT16H, TPR, UNG
